Paper: PMC9585724
Source: Rummagene, which extracts columns of genes from supplementary tables. Genes are given as human symbols even where the study used another organism, and not in the table's order.

Column: 12916_2022_2610_MOESM2_ESM.xlsx-ST4_-_Top_100_DMPs-Unnamed_2
Caption: considered covariates than the rest of the EDEN cohort (n = 1334, Additional file **2**)  Additional file 2: Supplementary tables ST1-ST12. ST1 – Participants’ characteristics; ST2 - Global methylation analyses; ST3 - Inflation Factors; ST4 - Top 100 DMPs; ST5 - Replication Analysis; ST6 - DMRs; ST7 - Trait Enrichment; ST8 - Gene enrichment; ST9 - Sensitivity analyses of DMRs; ST10 - Association between blood pressure and cell-type composition; ST11 – Compositional mediation analysis; ST12 - Mediation analysis: role of the ratio Stromal/Syncytiotrophoblasts
Genes (445): DHX16, KCNA3, DBX1, FMN1, ALDOA, KLHL21, ESAM, PCCA, CMTR2, SNTG1, ZZZ3, FOXA2, MAZ, KCNQ1, TAL1, STARD5, FBLIM1, MED13L, VGLL4, ATXN7L1, NACC1, RHOQ, CDK5R2, APC2, ZNF7, POR, CAMK2B, SLC6A3, LONRF1, DENND5A, BIK, MB21D2, SIN3A, PTPRE, NOTUM, CHCHD5, CEP70, FOXK1, MARCHF2, TBX5, KLF3, CLK2, POFUT2, RPP25, KDM4B, TNFRSF10D, CGREF1, EBF3, JRK, LAD1, AP3B1, EPO, TMEM52, COLEC12, ZNF585B, SIM1, NSUN4, CDK6, LARP1, FN3K, CNN3, ZNF540, MAML3, CERK, H1-2, CACNG8, NID1, ATP1B2, CABIN1, MCF2L, FBXW7, LY6H, EVC2, SETMAR, SYT7, XPR1, CCNG1, ZNF551, BEST3, TFDP1, ZNF703, SEPTIN9, DNMBP, DIP2C, EDNRB, BIRC2, NELL1, SYTL2, PHF11, NALCN, RNASE10, XXYLT1, HAUS4, AK2, PDE4A, FGF11, CNTNAP1, FICD, CHST13, FBXL22, RHCG, RGS12, STAT5A, NCEH1, TRRAP, SSH3, SEZ6L2, UFSP2, RAP2A, N4BP2, PLEKHA8, CAMSAP3, ANXA9, INAFM1, SYNJ1, ESCO1, MATK, HP1BP3, ELOVL7, SULF2, PFKFB3, GLI3, CACNA1A, YBEY, CCKBR, CGN, DDR1, ALKBH2, BDNF, GPATCH2, NKX2-3, CYP4V2, DAGLB, RING1, ACOT11, CELSR2, TACC2, TMPRSS6, LGALS3BP, HPCAL4, BUD13, WDR33, GCHFR, ZFTA, CHMP1A, HPDL, TXNIP, CGNL1, SIX5, INO80C, CCNG2, SUV39H2, DENND4B, PRRT4, SLC2A9, PNLIPRP2, HOXC8, MMAA, PSRC1, PHF21B, FBXO31, DLX2, CSGALNACT1, APOLD1, EMILIN1, EPHB4, FGFR2, ABL1, RND3, SHOX2, GRAMD1A, AGBL4, USP49, ETV7, TLX2, EGFR, PTTG1IP, AKR1B1, RTN4, GPT2, PTPN4, TBC1D23, AASS, SIX6, OR4F6, PPP1CA, PPP1R17, TRIM71, TTLL13, TBX2, FGFRL1, TIAM2, TRIM52, PRODH, FOXN2, SLC38A7, HMGCR, PNMA1, CNTRL, ARHGEF3, ATF6B, OTX2, TSPAN9, SRL, SMOC2, MYH10, MBOAT7, TAF3, RYK, EVX2, NLRP4, ZDHHC14, CLCN3, ADCY3, SMAD3, AGO2, FLRT2, PPP1R12C, ABHD10, UCHL1, PTGFRN, ZNF93, SSX2IP, UNC5A, MYOCD, LUC7L2, TNRC18, HOMER2, ERBB2, CTR9, WWP2, ANKRD11, CABYR, JUP, ZNF423, OSBP, SLC22A23, ANXA3, NFIC, S100A4, PTBP1, MYADM, NR2E1, TTK, DAXX, TDG, SGK1, MAST1, SALL3, RORA, SERINC2, SIM2, CRYBG2, CPLX2, BOD1, TFAP2A, CCNO, EBF1, CALCA, MVB12B, NCOR2, NMRK2, SLC9A8, RAB23, CPE, PCSK9, FYRD1, GMDS, AGRN, MPHOSPH6, PLEKHA7, MCRIP2, ARMC9, C3orf52, NRGN, AXIN1, PTCHD4, DENND3, LHX8, SCN3B, VWDE, RGCC, FOXD3, L3MBTL1, MCPH1, BRSK2, INA, CRISPLD2, CEP15, CLSTN2, DNAJC6, CDIN1, ODF1, DNMT3L, ZC3H7B, TMEM229A, FMNL2, PRKACB, SART3, TADA1, ZKSCAN1, CXXC5, OPRPN, SNX21, TMT1B, ISL2, NACC2, NOVA1, FAM120B, NSD1, KCNJ9, NFKBID, SNRNP200, TMEM244, DTX3, IFI30, ZNF593, B4GALT3, RAB6B, EXOC2, PPP3CC, COL7A1, TAFA3, TPM2, PUS1, KLHL26, AHDC1, EVI5, HMX2, SLC17A5, TRH, NAV2, IQSEC3, LSR, ZDHHC17, TENM4, PDLIM5, ZBBX, ASS1, NEUROD6, TMC5, CISH, COX17, AARSD1, SPTBN2, SLC8B1, RREB1, WT1, CRYL1, NFATC3, MTRF1, SSUH2, NCR3LG1, TCERG1L, B3GNT9, FHL3, ITPKB, SBNO2, MPST, LEP, RAVER1, ALCAM, RIN2, EHMT2, CLEC16A, NPHP4, UST, SSTR1, RAB35, PLXNA2, NSF, UVSSA, SYNJ2, MAD1L1, ASPDH, ZNF513, ZNF106, ANO1, ZNF544, PITPNM1, TATDN2, CELSR3, SLC13A4, MTDH, RADIL, SLC25A31, ST3GAL3, MARCHF11, LHX3, NEK2, INO80B, TPPP3, PIP4K2A, NGFR, HERC3, MAN2A2, MESP2, SAMD4A, MEGF11, PNLDC1, GAB2, ZNF331, BMP6, POLE, SAXO6, VMA22, E2F8, COL11A2, TGFB1, DCTN4, DIS3L, ATOSA, CDH23, AGPAT4, DDX41, MRPL23, PELI2, SPC25, GJB6, TRAP1, PRR15L, PLAC9, TRIM26, NAT1, RPS27, ALPK1, LDAH, TADA3, SDK2, IGF1R, RSPO1, ADPRHL1, DEDD2, SLC61A1, GSDME, KPNA6, KANK2, SND1, IER5, KLHL20, LRRN2, HSPB6, SHROOM1, GLP1R, OSTC

Column: 12916_2022_2610_MOESM2_ESM.xlsx-ST5_-_Replication_Analysis-Unnamed_2
Genes (146): CDK5R1, MRPL39, CRYL1, GGPS1, FXYD1, PANK4, CDK10, RBBP8, TMEM132D, ANKRD11, TNXB, ZC3H12D, SLC22A8, PYCR2, AKAP6, CACNB1, TGFB2, NCOR2, TPM4, CFAP57, CCDC177, CCDC57, SFI1, SEL1L3, MPIG6B, CAPS2, PLCH1, ZDHHC1, RGS7, SMAD3, ARID3A, ARPP21, TP53INP2, FARP1, HNRNPUL1, ARNT2, ST3GAL1, DOCK9, ALDH3B1, SIGLEC1, CCDC102A, TRIM72, LGR4, PRRG4, SUGT1, SEMA4B, MAST1, KLC3, STRA6, VPS45, CELF3, ASGR1, TRERF1, CHCT1, GRK5, SYNPO, ABR, TNS3, BTBD17, KIAA1549L, PFKP, NUAK2, ZNF598, PRR5L, TMBIM6, RANBP9, ZNF410, MAD1L1, IFFO2, ALOX5, PIK3R2, CX3CR1, TCF23, ZIC2, STK24, AHDC1, HGD, CACNA2D3, VARS1, ARAP3, SSC5D, HCFC2, ARHGAP1, VMP1, ZNF710, UBASH3B, SMG7, MYBPHL, RAB6B, ITIH5, MYL4, CDC50A, XXYLT1, CAMK2B, PKNOX1, DLEU7, ADGRB2, FAAP20, PPP2R5B, GPT, UBE2O, IQSEC1, MTAP, OLFML3, GPR39, PLEKHB1, CRTAC1, CLIP2, CAPZB, IGF2BP3, CHRNA6, NAT14, VWA7, BAIAP3, MATN2, ACOX2, AKNA, AKR1B1, NFIC, FAM171A2, ZCCHC24, NACA, BPIFB1, CHST15, CEP170B, CRIM1, WNT7B, CALN1, KDM2A, RASAL1, PTPRB, TBX2, NSG1, FBLN7, IRS1, RARA, CMIP, IKZF4, PHACTR1, CTDSPL, NHSL3, DDX21, MSMO1, MTA1, BCL11B, PLCD4

Column: 12916_2022_2610_MOESM2_ESM.xlsx-ST6_-_DMRs-ST6_-_Detected_DMRs
Genes (44): NCOR2, TBX2, PAX6, BCAT1, EPPK1, NSD1, KLF6, TOX, TXNIP, CYRIB, HORMAD1, PYCARD, TAF4, FGF11, FOXP4, PPP1R18, HMX2, ZNF311, SLC16A11, POR, ANK1, DDR1, PITX2, FZD7, COL7A1, DNAJC6, RNF141, BCL11B, PTCHD4, TNFRSF10D, PTPRO, ACOT11, MATK, HOXA6, IGF1R, HNF1B, FOXF1, ADCY3, MAD1L1, TRH, ENPP2, CCNO, JAK3, RIN2

Column: 12916_2022_2610_MOESM2_ESM.xlsx-ST9_-_SA_DMRs-ST8_-_Sensitivity_Analyses_on_DMR_detection_results
Genes (24): PPP1R18, DBP, CYP2W1, TXNIP, SORBS2, SGSM3, RNF141, PTCHD4, TNFRSF10D, COL7A1, FOXP4, PYCARD, SLC16A11, NKX1-2, CCNO, HIC1, MAD1L1, NSD1, FGF11, PON3, ZNF311, GASK1A, TRH, IGF1R

Column: 12916_2022_2610_MOESM2_ESM.xlsx-ST9_-_SA_DMRs-Unnamed_9
Genes (43): JAK3, TOX, CYRIB, EPPK1, TRH, PAX6, PYCARD, COL7A1, FZD7, TBX2, COMMD10, ANK1, ACOT11, ATP5MC2, FGF11, CTPS1, PTCHD4, MAD1L1, SLC16A11, RNF141, PTPRO, CYP2W1, SGSM3, NCOR2, TXNIP, NSD1, FOXP4, TNFRSF10D, HOXA6, CERK, ADCY3, POR, FOXF1, HMX2, DNAJC6, ZNF311, TAF4, PPP1R18, ENPP2, CCNO, IGF1R, MATK, DBP

Column: 12916_2022_2610_MOESM2_ESM.xlsx-ST9_-_SA_DMRs-Unnamed_18
Genes (16): RNF141, IGF1R, TNFRSF10D, FGF11, FOXP4, TRH, SORBS2, HIC1, MBP, HORMAD1, HMX2, SGSM3, DBP, PTCHD4, IGFBP3, CYP2W1

Column: 12916_2022_2610_MOESM2_ESM.xlsx-ST11_-_Mediation-Unnamed_5; 12916_2022_2610_MOESM2_ESM.xlsx-ST12_-_MediationRatioStromalSCT-Unnamed_5
Genes (49): RIN2, IGFBP3, TBX2, NSD1, EPPK1, TRH, BCL11B, ZNF311, ADCY3, POR, SORBS2, TAF4, TOX, TNFRSF10D, FGF11, PTCHD4, FOXF1, HORMAD1, TXNIP, JAK3, RNF141, PTPRO, HOXA6, SLC16A11, CYRIB, ENPP2, KLF6, PITX2, ANK1, ACOT11, HMX2, PPP1R18, DNAJC6, MBP, NCOR2, DDR1, MATK, PYCARD, BCAT1, CCNO, IGF1R, FOXP4, COL7A1, HNF1B, CYP2W1, FZD7, PAX6, HIC1, MAD1L1

Column: 12916_2022_Article_2610.nxml--Associated_BP_indicators_in_our_study
Caption: BIF coefficients were all close to 1 indicating no genomic inflation (Additional file **2**)  Placental CpGs previously found significantly associated with maternal SBP and DBP during pregnancy which were replicated in our studyGeneCAPS2NAV2CAMK2BSUGT1IntergenicTP53INP2
Genes (5): SUGT1, CAMK2B, TP53INP2, CAPS2, NAV2
